Paper: PMC8252845 (part 23 of 57)
Gene lists read by software from the paper's tables and supplementary files (Rummagene). Names were converted to human gene symbols, whatever the organism studied; row order is not kept.

Column: mmc5.xlsx-TotalGO-Unnamed_131
Caption: Multimedia component 5
Genes (417): GCFC2, GSK3B, RHOA, SPP1, PCGF2, IL10, IGF2BP3, STAT3, SIVA1, PDGFB, CD1C, TRIM11, REL, SNCA, FBXO31, E2F3, XRCC5, TJP1, STAT5B, FGF2, CBX4, HMGA1, CA2, MET, CDKN2B, MYC, SLC2A4, MAP3K8, CDH1, ZFYVE9, NODAL, DLL1, KDM2B, AQP4, CDX2, PIK3CG, MRE11, FLOT2, CHD4, TRIM32, SIAH1, CARD11, CCL20, TRAK1, CYP7A1, S100A8, UBQLN1, ACKR3, MSI2, PTTG1, AMFR, TNFSF10, ADAM10, SSRP1, PRKACB, TCF3, TIA1, HMGB1, TBC1D14, HSPA8, FOXO3, IGF1R, CAMK2D, TRAF7, RXRA, TAB3, LPL, GNA13, JUN, OTUD7B, PDGFA, DAXX, JAG1, RCOR1, RUNX1, PDCD4, CYP19A1, GPC5, MECOM, APP, STK4, COL3A1, KLF4, UBA7, BRCA2, MAP4K3, EGLN3, DNMT3B, INPP5D, ZBTB4, E2F1, TTK, LIMK1, MFN2, CALCR, MMP9, APAF1, GABARAPL1, NR1I2, IRF5, RASSF2, GNAI2, TNF, MEF2D, RAPGEF2, IRS2, CLOCK, SPAG9, RUNX3, IFIT2, CIAPIN1, PSMD9, HOXB5, FGB, NFATC3, RUNX2, BMAL1, VEGFC, CXCR2, SPRY4, TBK1, L1CAM, CSF1R, CCNE2, LGALS9, ULK1, SRF, SNAI3, PRKAR1A, ALOX5, BTG1, VPS4B, AKT3, PDGFRA, HNF4G, NBN, JARID2, MTOR, SRC, CCN2, SFRP2, ARHGEF2, EGF, TFAP2A, PDLIM5, ERBB2, PAX8, PA2G4, S100B, MAP2K3, RORC, MDM2, CHEK1, GNAI3, CCR6, WNT3A, DNMT3A, PRKAA1, HDAC6, AURKB, SNAI1, GATA3, ZNF561, ZFPM2, JAK2, ATF4, CNR1, NTRK3, ATR, BMI1, ZIC3, SFRP4, MTUS1, SOX7, MEF2C, HIPK3, BCL2, YOD1, DVL1, NR5A2, BCL10, PATZ1, GDF5, RAD21, FMOD, MAP3K7, PRKCB, XIAP, INPP5A, ERBB4, CCDC88A, GPS1, INHBB, FASLG, NPAT, KLF11, VEGFA, ABCC2, AMOT, FZD5, HNRNPU, SOCS4, KIF1B, CXCL8, PGR, RRAS, CCNA1, ITCH, PKNOX1, RTN4, WNT1, TNIP2, PIK3R1, PAX6, CLU, BASP1, DUSP10, WWC1, PTBP3, PROP1, PTK2B, MAF, MYCN, AIP, MAP3K5, FBN1, NTF3, BMP6, CDK2, SYK, OXTR, CTCF, JAZF1, MTA1, TGFBR1, FOXG1, HIF1A, NLRC5, ANG, BTG2, CDK6, TLR3, SPHK1, PICALM, COPS8, ING4, PAK2, PPM1A, RELA, PXDN, ARID3A, LDLR, ROBO1, HIF1AN, KIT, PODXL, DOCK7, BCAR1, RHOB, ATM, ITPR1, GJA1, IL13RA1, TRAF2, PRKD1, SPRY2, CCNT2, PRKCD, IRAK1, HOXB7, BMP1, SERPINB9, S1PR1, PTK2, ETS2, HDAC4, G6PC1, ANXA1, MRPL18, BNIP3, RBL1, SMARCC1, IRF9, TSPAN14, SYT1, NTRK2, ACVR1, GDNF, HNRNPD, ARHGAP12, HOXC13, ITGB3, MXD1, SIRT2, FZD3, NRAS, BMP2, NEFL, SEL1L, FZD7, SMARCA4, BTRC, GRIA2, HDAC2, ONECUT2, FSTL1, SOD2, JCHAIN, CD40, ZBTB11, IL6, NR1H4, RAB1A, CXCL2, TSG101, CDC27, TP73, EDN1, CYBB, SMAD2, USP14, NOTCH1, COL5A1, CDK1, NKX3-1, CDC42, CAPRIN1, GPC3, MAP2K1, ICAM1, CEBPB, TMED7, JUND, VMP1, TGFBR2, ACTR2, LAMC1, TBXT, ADAMTS6, TP53, FGFR1, BBC3, AKT2, LEF1, PPP2R2A, HUWE1, CYP2J2, ROS1, FGF8, MBD2, YY1, SHC1, HK2, DLC1, SAMHD1, NR0B1, IL18, PTPRO, ANP32A, IL11, CXCL10, TLR2, MAPK3, AHR, PRKCE, CAV1, NR4A2, VAC14, BMPR2, HMGCR, ARID4B, PTEN, KPNA4, CPEB3, PLAUR, PTCH1, MMP14, CIT, DAPK3, CDKN2A, CHRM1, PPP1CC, MXI1, RB1, FBXW7, EGFR, NF1, PTP4A3, SMAD3, ARFIP1, GRB2, RAN, MCM2, SLIT3, BCL9, IL6R, RORA, ARID1A, XRCC2, WNT4, MEN1, BCL2L11, MCM3, BCL11A, LRP6, IL25, HIPK1, MAP3K10, FKBP1B, CPEB1, ZAP70, UBE2I, STOML2, KIDINS220, CDKN1A, BMPR1A, GLI3

Column: mmc5.xlsx-TotalGO-Unnamed_132
Caption: Multimedia component 5
Genes (425): TP53INP1, SRR, VAV3, ARID4B, PKIA, MTA2, GLUL, SLC7A5, FSCN1, TRAF2, EGFR, CIT, JAK3, STK11, ARID2, AURKB, IL25, TRAF6, SETD2, CLDN10, FGF2, BCL6, BCL2, MAP4K3, VIM, TFAM, SAP30L, PPM1D, MEN1, NPAT, CBX4, LRP1, RAF1, CSF1, MFN2, ERBB3, CYLD, EDN1, CDK6, ZNF217, HDAC9, RASA1, APP, HLA-G, PGR, DEFB1, MCL1, BMP7, UBE2A, PDCD10, AMFR, GRB2, INPP5J, CTNNB1, CREG1, TNF, VEZT, ATF6, TGFBI, CLOCK, PAK1, SPP1, TFAP2A, SOD1, MSH3, KLF2, DNMT3B, CDK4, PIK3CB, CAPRIN1, TNFSF11, PLCXD3, TNK2, TCF3, TRAF3, TSPYL2, TNFAIP3, ESRRA, IGF1R, ACVR1, SNCA, PIK3R1, PTCH1, HOXA7, CBL, MYLIP, TRAF7, RPIA, SRCIN1, HDAC4, PSIP1, SFPQ, HPGD, SYK, PIK3CG, FGFR3, PIK3C2B, ARID1A, BRD7, STAT5A, RORC, PIK3CD, ABL1, IL1B, LGR4, MAP3K12, SUFU, MXI1, DKK3, CDC42, HOXB7, PRKCB, PTK2B, AMD1, SOX2, RCOR1, YY1, TNFSF13B, EED, TTK, BCL2L10, PTPRF, ATF4, PMEPA1, PPARA, WT1, RASSF1, BRCA1, SLC2A1, BMPR1A, STAT3, IL11, PTK2, RAB24, MYO10, SMAD7, PRDM1, CTBP1, TRIM24, KLF4, TSPAN1, GATA3, MAP2K7, P4HB, S100A8, COL5A1, ACSL4, TTF1, WNT3A, LRP6, S100B, IKBKB, RGS2, RAC1, SPRY1, TRAK1, MAPK9, SREBF1, NTF3, ANXA2, VDAC1, MAP3K5, MYB, RPS6KA4, STAT5B, PTP4A1, PTPN1, YWHAZ, MYBL1, RNF43, PRP4K, MYCN, SYNCRIP, CCNB1, DVL1, HSPA4, KLF12, CD40, JAK2, STC2, SMAD3, PITX1, MAGI2, CUL5, TRPS1, PRMT5, CSF1R, ITCH, TERT, SMAD4, PPIB, PALS1, SPRY2, EP300, ERCC2, SOX4, ANXA1, PRKCE, S100A9, STAT1, ACLY, HNRNPD, SIX2, DDR1, TRIM68, FZD7, SMARCC1, REST, NFATC3, CASP8, RAB18, NTRK2, MAF, NDST1, PTMS, HERC4, AHR, YAP1, REL, KRAS, MMP14, NCSTN, HRAS, RTN4, FGG, EFNA3, BRMS1, TAF5L, PRKAR1A, YWHAG, CCL7, FBN1, CYBB, PICALM, ITPR1, PKD1, CYP2C8, TLR3, EPHA2, SEL1L, ATM, RAB1A, CAB39, ANLN, DUSP1, MECOM, IRAK1, PDGFB, TGFA, NOTCH1, VEGFA, PPARG, BMPR2, CCNE1, CD276, LGALS9, PLAUR, PPP2R2A, KDM6B, RBL2, ERCC8, ZFP36, PTEN, TNFRSF11A, FASN, ZEB1, POU4F2, CAV1, HK2, TERF1, BTG1, IFNAR1, PPP1R10, TGIF1, PAM, BMP6, SDCBP, FGB, ETV1, KIF26B, CDK8, CDK2, FGFR2, EZH2, EPAS1, TNIP2, KLF13, TRIM32, FOXC1, FRAT1, DGUOK, BCL2L1, PPARGC1A, JAK1, CDK1, MTOR, PLAG1, BCAR1, ALDH5A1, ADAM9, ETS2, RDX, BTG2, SDC1, DDIT4, BCL2L11, SGPL1, SLC16A1, NR1H4, RICTOR, CXCL12, TGFBR2, RAB15, ITGA5, FXN, PEA15, XPA, NCOA1, VSNL1, NTN4, KIT, NARS1, HELLS, DUSP10, PLAU, TACSTD2, EIF2S3, SOX7, JCHAIN, MTDH, CASP3, HMGB1, TGFB2, CD68, ITGB1, RAN, CD44, CPEB3, MALT1, IL18, ARIH2, CHUK, PDGFA, LCOR, MXD1, RHOA, POLE3, TEX261, RORA, TIAM1, CDH2, TBC1D9, NOS3, MAPK3, NPNT, NR4A3, NEFL, KDR, SKI, BMP1, ITGB3, APOE, BRCA2, DHX40, SLC1A1, MAP3K8, PER1, S1PR1, USP13, MICA, SRSF1, HMGA1, TMEM64, PAK2, DAB2, HIVEP2, OSTF1, BIRC5, HDAC2, LRIG1, IRF7, IRS2, LIMK1, BECN1, ERBB2, CRKL, HOXA10, GPD1L, RAD23B, ZAP70, BTRC, ANP32A, EIF4A2, PIKFYVE, JUND, MYLK, PRKD1, FOXG1, TGFB3, DICER1, THRB, ATAD2, NBN, SLC11A2, CARM1, CEBPB, SHC1, PRKDC, ILF2, SOCS1, VMP1, RAB1B, RAB10, MEOX2, AR, CCR6, IL10, APOA5, FBXW7, FGF8, SLC26A3, SETDB1, XRCC2, MAP3K14, WNT7A

Column: mmc5.xlsx-TotalGO-Unnamed_133
Caption: Multimedia component 5
Genes (422): PRKCB, GJA1, VAV3, MYCN, G6PC1, BNIP3L, SOD1, RB1, PTTG1, SEMA4D, IRAK1, FOS, BAX, MTA2, BMP6, MICA, CEMIP, ATG4B, SMAD4, LATS2, GFRA3, RHOA, MSC, TWIST1, CKAP5, SAP30L, CCDC88A, INHBB, FGG, ATG5, NR4A3, HSPA1B, MBD2, SLC1A1, LAMP1, YWHAG, MAP3K10, ERN1, JAK2, ADAR, NEFL, ARID3A, SRF, KIT, ANXA2, PIK3CB, EIF2S1, XIAP, TGFB2, FGFRL1, HIF1A, TNFRSF11A, NET1, CDK2AP1, HOXB8, SPRY2, COL1A2, NRP2, MAP3K7, TFRC, GRB2, HERC4, COX18, PIK3C2A, VHL, YBX1, MAP4K4, INSIG1, VLDLR, UHRF1, E2F3, DNMT3A, TSHZ3, ICAM1, INPP5F, IRF5, SHC1, FADD, TBK1, SYT1, IL11, BCL10, CASP8, TLR7, SP1, DAXX, CSF1, RAD21, PKIA, SOCS2, OLR1, IGF1, AGPAT2, MYLK, TNFSF11, FOXM1, PAK2, SELE, EHD2, SMC1A, NTF3, MUC1, MDM2, NR0B1, CAV1, STAT3, NFIA, EIF2S3, TSG101, ITGB3, ERBB2, STK11, PAX6, STK4, RPS6KA4, IL6R, BTRC, CREG1, SSRP1, ILF3, LDHA, PLK1, LIMK1, CDKN2B, ZEB1, LEFTY1, SLC2A1, EZH2, PTEN, NCAN, HADHB, TYMS, RAB27A, WNT1, NPAT, FBN1, PKD1, FZD3, CLU, RCOR1, ARID1A, CDKN2A, BCAR1, METTL3, POU2F1, ADAM10, ERCC2, CDC7, DNMT3B, SLC11A2, EP300, TRAK1, MMP9, IL13RA1, AKT1, RFX6, JAG1, MAP3K9, CBR4, SMAD7, FGFR2, RNASEL, RAB24, CAMK2D, CCL5, DVL1, GSK3B, AGTR1, FGFR3, CD40, PTPN9, NOTCH1, FZD7, CYLD, GCM1, RXRA, NKX3-1, SMURF1, S100A9, DLL1, TP63, SPHK1, EPAS1, VEGFA, ESR1, CYP7B1, CYP2C19, FOXO1, VAMP2, CCN2, CTNNB1, ICOSLG, PPM1A, DR1, PRKCH, REV1, MEF2C, UBR5, ANKH, CDK1, ACKR3, CPEB4, MAP2K3, GNAI3, E2F1, PIK3R1, GDNF, UBE2C, KLF4, COXFA4, CTBP1, ZBTB4, PTPRO, FOXO3, PTPN2, FCGR2B, RORA, CCNT2, MYC, NPC1, THSD7A, TRAF6, GRSF1, PA2G4, ZFP36, PRKDC, ARFIP1, RAF1, MXD1, BMP7, DUSP1, FOXC1, EDN1, CCN5, PRKAR1A, TNKS2, XRCC5, SIRT7, RET, PPP1CC, NR1H4, RNF183, FOXP3, HDAC2, RAN, CXCR4, HNRNPK, ATM, ITGA5, WNT3A, PTPN14, PIK3CG, JARID2, MBNL3, ACTR2, KRCC1, NMI, PTK2, TNFAIP3, SOCS4, AURKB, KAT2B, RGS2, MEIS1, CXCL8, ZIC3, SKI, FEN1, MEF2D, FANCA, S100B, SLC6A3, TERT, PAPPA, PALS1, TIAM1, SETD2, PDGFRB, BCL2L2, ITGB1, RAB11FIP1, EEF2K, MECOM, IRF7, PIK3CD, RAC1, CAMK2G, PIK3CA, ATXN1, BRD7, PODXL, IMPDH2, PCDH9, IRS1, BSG, SOCS1, RASSF2, KDM6B, NEDD4L, GALNT7, TRAF4, CCNE1, HAS2, CD24, CLDN1, PKNOX1, FBXW7, FOXO4, SPRED2, TP73, PCBP1, LEF1, OTUD7B, RASGRP1, PAM, PDGFA, PATZ1, EIF4G1, NDRG2, PICALM, SCARB1, NCOR1, NOS3, MRE11, PRKCE, LGALS9, ENG, PTCH1, LHCGR, TNF, BMP2, IRS2, TIMP3, SFRP2, HOXA7, BNIP3, LGR4, HDAC4, MAF, KRAS, GPC3, REG4, FGF7, MAPK3, MYD88, FASN, TRIM11, CARM1, SNCA, WNT7A, CEBPB, PRKCZ, ANO1, TLR3, USP13, RUNX3, TCF7, EED, JAK3, KLF11, CDK19, FGA, ID1, MEN1, AIP, IQGAP1, TAX1BP1, STMN1, PRDX3, CHEK1, PAK1, ANK2, TFAP2A, FUT8, SOX2, GADD45A, CROT, PCBP2, BMPR1A, MAPK7, LCORL, CSF1R, TCF7L1, KLF2, TRPS1, MGMT, TICAM1, RHOBTB1, BTG2, APP, BCL2, SOX7, RERE, L1CAM, KDR, NCOA3, IL6, NOX4, SATB1, ULBP2, TMED7, JUN, NCOA1, FGB, STAT6, TBPL1, MCM2, NODAL, CYP19A1, SDC4, HDAC6, SMAD2, RAB15, RTN4, CPT1A, PRKD1, PBRM1, PROX1, SLCO1B1, ABL1, OXTR, FZD5

Column: mmc5.xlsx-TotalGO-Unnamed_134
Caption: Multimedia component 5
Genes (424): PKD2, HMGB1, HRAS, CTHRC1, TGFA, SCARB1, MBD2, MRE11, TSG101, PITX1, TCF21, VEZT, RAB10, LIMK1, IFNB1, MYL9, MAP2K1, IL10, NR2E1, VAC14, JUND, ITGB1, FBXW7, CDK2, DNMT3A, TNK2, HIF1AN, PKNOX1, EGF, SPHK1, IL1B, WT1, EIF2S1, VEGFA, RAB11FIP2, ARID2, NKX3-1, RET, ACVR1B, BTRC, ASF1B, HNRNPK, SRGAP1, ACTB, LGALS9, CADM1, BRCA1, TNF, ERCC8, AR, CTNND1, NPNT, PRKACB, PPARGC1A, PRKCB, SERPINB5, CXCL12, BCL2L11, PPM1D, NODAL, FGFR3, TNFSF10, ILK, EGLN3, KCNH1, CARM1, MSC, DNM1L, MEF2C, PTPRF, RAB1A, CCNB1, TIMP2, PTPN9, ACVR1, FKBP1B, VCAN, RAD23B, RPS7, BRD7, CD44, PEA15, CLOCK, CDKN2A, ATP5F1B, FSTL1, PEBP1, HMGCR, CCNT1, SETD2, TNKS2, BCL6, TAF9B, PATZ1, KLK6, VAMP2, FBN1, ULBP2, FGFR2, DOCK1, MECOM, SSX2IP, ICAM1, RARB, PTEN, FLI1, HDAC2, JUN, PRPS1, PRKAA1, MEPE, LLGL1, TGFBR1, JUNB, TAB3, NTRK3, NPAT, CXCL10, PBX3, NR1H3, GPD1L, WNT4, SPRED1, HDAC4, TBPL1, CD151, MATR3, EP300, COL4A2, PROP1, BMPR2, TRAF3, GNAI1, DVL1, TAF10, PIK3C2B, RAB23, RAB13, NOTCH1, PDCD4, BCL2L10, CCL20, SLC1A1, BCL10, RAB12, TWIST1, FKBP5, TAP1, DGUOK, KLHL5, SNCA, MMP9, RTN4, TBC1D9, STMN1, POR, AIP, CREB1, CARD11, MEF2D, PKD1, TFAP2A, FOXP3, RAB27A, GATA6, OSBPL6, CHUK, KLF13, FRZB, BMP1, ANAPC16, ATR, LEF1, XRCC2, REL, RHEB, TRIM8, APP, ROS1, FLOT1, JAK2, BTK, PROS1, CXCL8, BMP7, STAT3, PDGFB, ACLY, EGFR, MAP3K1, PRP4K, ARHGEF19, USP13, MEF2A, YWHAG, KIF1B, ING1, CLU, PIK3CD, IL18, ADCY6, COL1A2, RDH10, GLI3, SMARCC1, HMGA1, RBFOX2, OXTR, CCDC88A, NEDD9, PIK3CB, CASP3, PPARG, VEGFC, CYP11B2, CTBP1, AGPAT2, ENG, NCKAP1, HOXB5, DEK, S1PR1, JAG1, RORC, IGF2BP3, CCR6, RUNX1, NOS3, SMAD2, NOX4, SRR, BCL2, GADD45A, DMD, POU4F2, NR1H4, FCGR2B, LPL, RPTOR, NCOR1, PRDX6, RAD52, SMO, XRCC5, ALK, RAB18, S100A8, PHC2, AIFM3, DPYD, TP73, GATA3, PIK3CA, FOXC1, NF1, HOXD8, MCM3, APOE, SOCS3, PRKD1, TIAM1, TCF3, SIAH1, PTGS2, TBK1, SPRY4, HIF1A, BCL11A, ADCY9, PRMT5, CAV1, PAX8, CREG1, PSME3, SDC1, PPARA, CBL, NOTCH2, TACC3, YAP1, CDC42, ATM, RERE, CCL5, NTRK2, NBN, PAK2, SPRED2, PDGFA, CCND3, SUFU, BMI1, TRAF6, BMP2, FGA, PCK1, CDK6, IL12RB2, CEBPB, IGF1R, SP1, MAPK7, ERGIC3, CAMK2D, MAGEA2, SOCS1, CDKN2C, TNFSF13B, STAT5B, ESR2, IRAK1, IMPDH2, RAB5A, DDIT4, ATG16L1, CA2, CYP19A1, PAK1, KREMEN2, LAMC1, SNAP25, STAT6, TTK, SMAD3, EIF4E, FGFR1, TRAF4, MBNL2, MET, EGR2, WNK1, GNG13, ADRB1, LGR4, CXCR4, FGF8, QKI, CDC7, RHOA, WNT7A, RUNX2, TNFSF11, AMOT, PRDX3, CACNA1C, CD24, CDC27, HNRNPD, RAX, CLDN1, DRD1, SNCG, ETS1, RASA1, DEFB1, MTOR, MYCN, SRC, ABL1, HSPA8, MPL, CCN1, SRCIN1, ANG, ERBIN, CCNE1, SNAI2, RXRA, PROX1, ITGB3, STK11, SNAI1, ESR1, TP63, SLC6A4, NFIB, PAM, UBE2N, CSF1, TIA1, BAX, IGFBP3, BMPR1B, KDM6B, PCGF2, SMAD4, PTK2, FGF7, FOXG1, LAMTOR5, PTTG1, RELA, PRKCZ, SMARCD1, SFRP2, XPA, CASR, RAP2A, BMAL1, SETDB1, AKT1, FGF2, AGO1, PRKCD, JPH2, FOXF2, CCL7, ASZ1, STK4, TGIF1, HNRNPU, ARID4B, KAT2B, PIM3, ITGA5, PBX1, TNFAIP3, MAP3K8, CDK1, MAPK8, MAP3K10, TP53, PA2G4, TCF7

Column: mmc5.xlsx-TotalGO-Unnamed_135
Caption: Multimedia component 5
Genes (424): CDH2, MECOM, RAD51, SOCS3, YES1, FGA, BNIP2, MMP14, BCL11A, FBXW7, TCF7, PURA, MAP3K5, UBE2I, ZEB1, EGFR, COTL1, NAA10, MITF, NOTCH3, TP53, WNK1, NR1H4, MDM4, KDM6B, FASTK, XRCC2, NODAL, IDH1, MTA2, SLC22A7, MAPK8, ATF3, BMP6, PDCD4, SLC11A2, RHOA, PPARG, JUN, CTCF, CDX2, PKNOX1, PDGFRA, GSE1, EDN1, EIF4A1, PLAU, STK40, SUFU, PPIB, FOXO3, ATF6, MEIS1, KIT, HUWE1, EZH2, SRCIN1, AIP, ZFP36, TICAM2, GATA3, WNT4, PRKACB, CNR1, JAK1, FOSL1, CDK2, CBL, ID1, PTPRD, CCNL1, EED, CLU, PTCH1, JARID2, NARS1, COXFA4, STK11, VSNL1, PCNA, CCND3, KDM2B, VEGFC, OTUD7B, MRGPRF, NOTCH2, NTRK3, BTRC, CDC40, NR1I2, HOXC13, VCAN, HDAC1, RHOBTB1, TRIM32, TRADD, APP, ICOSLG, CDK19, AKT1, BAX, ITGA5, ARHGAP26, GABARAPL1, ATAD2, AXL, NR3C2, TRIM71, S100A9, ESR1, PIM3, MET, JUND, PIKFYVE, MYLIP, DOCK1, FGFR1, COMMD1, MTA1, FSTL1, RAPGEF2, BMP1, CEP83, RORC, RUNX2, IGF1, BTG2, GATA6, ZBTB4, ITGB1, ATM, CDK1, RB1, ARL6IP5, CRTC1, PRKCZ, SRR, TPM1, MT1M, SAMHD1, HOXA10, PLK1, POU5F1, LATS2, ITGB3, STAT1, HOXB3, BRCA2, PTX3, BMP7, PDIA3, SATB2, MATR3, EYA1, CBX4, CD24, HMGCR, MMP1, FBN1, VDAC1, PKN2, APAF1, TREM2, JAK2, SMAD1, CHRM1, DVL1, CD1C, CCNB1, PLAUR, IL18, POMC, EGR2, MAP2K3, TERF1, TICAM1, DNM1L, PTEN, PAM, MYLK, TGFB2, MXD1, EPAS1, TSPYL2, PHLPP2, SPAG9, VLDLR, JCHAIN, TNF, MEF2D, ROCK1, BTG1, ADCY9, TAF10, YY1, SYT1, DPYD, NCOR1, CTNNB1, PIK3R1, DGUOK, GAS1, REST, HOXB7, IL12A, HDAC4, WNT1, PTPN2, SLIT3, PRDX1, ANK2, PPARGC1A, CSF1, CARD11, GNAI2, SNX19, MRE11, G6PC1, RNASEL, GRSF1, MEF2C, ARF4, TSHZ3, UHRF1, NASP, BCL2, SLC16A1, BMAL1, BNIP3, ABCG2, MTUS1, ZNF217, TOPORS, HMGA2, ITIH5, ZNF561, EIF2S3, GNAI3, TRPS1, ANGPTL2, DICER1, IL11, IL1B, IQGAP1, NLRC5, PDE4B, SUZ12, ABL2, RELA, PDGFA, ACTB, CASP8AP2, SNAP25, TAB3, PATZ1, EP300, SETDB1, CTNNBIP1, FAS, PDGFB, TP63, SOX4, IRF7, HRAS, IL6, HIF1A, MARF1, DNAJC27, SRF, DEFB1, NOX4, DKK1, MYD88, IRF4, CAMK2D, ADAMTS9, PRKD1, ABCB11, CDH1, SOX2, CRKL, TIMP2, SMURF1, PODXL, PAX8, MAGI2, WT1, DNMT3A, STAT3, CAV1, CTHRC1, WNT3A, BDNF, TRAF4, PKIA, STAT5B, SOCS6, TNFSF11, ERBIN, RAB11FIP1, CXCR2, GRB2, ANXA2, PRKCH, FMOD, CROT, RAB27A, AHR, MALT1, CCR6, YOD1, CLTC, TFAP2A, SLC6A4, TGFBI, PA2G4, EIF4E, HDAC2, PPM1A, NOTCH1, CCN2, BMPR1A, ALK, SRSF1, PKD2, ANG, CREB1, CASR, BRD7, SMAD4, ADAM9, WNT7A, PROP1, POLD1, RET, CLDN1, ATF4, BMP2, WNT10A, RHOB, FOXG1, MAPK3, PRKCD, HSPG2, PRKAR1A, PSME3, MYB, MBD2, ACTG1, SNAI3, IRF1, PTPN1, MMP9, STK4, MYCN, SIRT2, RASGRP1, TGIF2, CSF1R, SRC, LRP6, MCM2, RTN4, HIF1AN, EGF, DLC1, TGFBR1, FZD7, PRKCE, PRP4K, MAP2K1, MXI1, PTPN11, CYBB, E2F2, TDG, AGO4, DDIT4, DERL1, SNX6, LIN28B, PER1, MAFB, RBFOX2, TAF9B, MAPK9, PICALM, PCBP1, WEE1, IGF2BP1, GJA1, DLL1, SLITRK1, XRCC5, POU4F2, GPS1, ABL1, CCDC88A, USP13, DR1, KDM2A, TACSTD2, LEFTY1, VEGFA, DAB2, SPRY1, NF1, SSRP1, TRAF7, CASP8, ANXA1, GPC3, AURKB, BCL10, NKX3-1, CCNE1, APOE, FGF8, RAP1B, CBLB, YWHAZ, TBK1, NDST1, MEN1

Column: mmc5.xlsx-TotalGO-Unnamed_136
Caption: Multimedia component 5
Genes (430): ATP4A, LAMP1, KDM6B, NTRK2, IL6, NOTCH1, PODXL, NCAM1, CD151, SMAD3, RELA, JAG1, JUNB, COL5A1, BID, CYP2J2, RASGRP1, LGALS9, ARFIP1, BDNF, PDIA3, GIT1, RCOR1, CCL7, MAP3K5, EMSY, PIK3CD, VPS35L, SPRED2, TEX261, SLIT3, CASP3, SAMHD1, NLRC5, SLC2A4, MEOX2, RERE, CA2, TRAF6, ITGA5, PRKAA1, IFNGR1, ENG, TWF1, ONECUT2, FGB, MAGEA3, TIAM1, BMP6, NOX4, KCNH1, HNRNPU, IGF2BP1, GRM7, CAMK2D, ROCK1, HDAC2, SMAD4, LIN28A, TGFB2, PTGS2, RAB23, ITGA9, IKBKE, FLOT2, BMP7, MCL1, HTR1B, FXN, BIRC5, SNCG, MATR3, AGTR1, CD40, SHC1, GPNMB, SH3GL2, EDN1, PRKCH, TNFSF12, CAV1, GATA3, TNFAIP3, STAT6, ESR1, FSTL1, CLOCK, STK11, STAT3, SEC24D, HIPK3, NF1, RPS7, TNFRSF10B, S100A8, HOXB3, PA2G4, BRCA1, MYD88, BRCA2, FGFR1, TP63, ANXA1, SOX9, RB1, CDC42, PEBP1, DYRK2, PROX1, LRP1, PTPN2, EP300, POLR1H, CREB1, ILK, GALNT7, PAM, PADI2, RTN4, STAT1, NCAN, NRF1, PLAU, ERBB4, VEGFC, SIRT7, EED, HMGA1, NPC1, PRKG1, ERN1, IGF2, DKK1, RAB12, TOB2, FYRD1, MBNL2, RAD50, SPP1, PTEN, SOD3, PRKAR1A, ALCAM, POU4F2, MTA2, ACLY, PDCD4, PIK3CG, DYRK1A, NOTCH3, MALT1, HDAC8, GSTP1, CBL, NKX3-1, ALK, MARF1, SPRY4, TDG, WWP1, STAT5B, BMF, DUSP1, NOS3, NR4A2, SUFU, CXCL8, TF, VIM, SELE, UBQLN1, MTOR, APC, IKBKB, SREBF1, CCNE1, KAT2B, APP, VPS4B, FGF2, TRAF3, DNMT3A, FAS, POSTN, FOXO4, DAPK3, UHRF1, BCL6, HRAS, CSF1R, TP73, CCN2, THRB, TGFBR1, HSPA8, CCND3, COX18, DGUOK, PHLPP1, BECN1, TLR2, RIN2, GLI3, YES1, CCN5, MXD1, CASP8, TBCA, CRKL, ARHGEF2, AURKB, SOCS3, NTF3, IFT38, CDX2, SMARCC1, PTK2, ACTR2, RPS6KA4, KCNN4, RAPGEF2, SDC4, LIF, PRP4K, CD226, ERBB3, RHOBTB1, CD24, AHR, DNMT3B, GJA1, MAP3K10, JUN, PDGFRA, GNA13, JAK2, TYMS, HMGB2, REST, IL6R, PRKACB, PSME3, NCOA3, NKD1, IGF2BP2, DNM1L, TNFRSF12A, PTK2B, SRCIN1, GCM1, ACKR3, RAB24, PTX3, AKT3, CD44, RAN, CYP2C8, IMPDH1, MAGI2, HOXC13, MAP2K7, TIMP2, OSTF1, ESR2, PPM1D, TERF1, DKK2, PIK3C2A, JAZF1, G3BP2, ACVR1B, RYR3, EPHA2, CAMK2G, JAK1, TFAP2A, TAF9B, MMP14, TCF7L1, PRKDC, WT1, FMR1, PDGFB, HOXA7, PDGFRB, ATXN1, AKT1, PIM1, MYB, FUT4, NOB1, NR0B1, ANLN, PIM3, SLC34A2, AKT2, GATM, RARB, FOXG1, FZD3, KIT, UBE2A, PAX8, SLC22A3, PKD1, YAP1, ERBB2, EZH2, IL10, CDKN1A, ERCC8, RAB14, MBNL3, RUNX1, TTF1, ACSL4, SMAD7, CXCL5, BAX, S100B, UBE2N, NUMB, MAP3K7, VLDLR, HIF1AN, AIP, GCFC2, DUSP2, MEF2C, TP53BP2, CDK6, ZBTB4, CEP83, ITPR1, CHUK, GLUL, EIF4A2, NDST1, MYCN, DVL1, NBN, ASF1B, PAX6, RORA, PIK3CA, PIK3R1, VEGFA, PRKCE, ESRRA, PRPS1, IL25, PIAS1, MEIS1, FOXO3, CBX4, CPEB4, IL1B, KRAS, YWHAZ, AGO1, FZD5, SRC, BCL2L1, WNT1, FGFR2, PAK2, ROBO1, SETD2, PRKCD, POMC, GRB2, CCNA1, CCNL1, MMP3, HDAC4, PLXNC1, TLR4, ANGPTL4, IL18, TFF1, CDK2, ARID3A, PGR, NPAT, IRF7, IFNB1, CCN1, TRIM71, IQGAP1, KIDINS220, INPP5D, PBX3, HMGB1, FOXM1, ABL1, CDK19, SRR, FGFR3, GPC3, SOX2, PKNOX1, FKBP1B, GFRA3, ZIC3, SKI, VHL, ATF4, CCNB1, FZD6, GNAI2, BCL2L11, WNT4, FBXO31, ZAP70, ARPC5, JMY, HMGCR, CDH1, KLF15, SP1, CBLB, FCGR2B, ADCY9, FOS, PITX1, CSF1, XRCC5, STK4, ERBIN, ABCG2

Column: mmc5.xlsx-TotalGO-Unnamed_137
Caption: Multimedia component 5
Genes (423): MCM2, CSF1R, PIK3C2A, CCR6, LEFTY1, DAB2, PIM1, PA2G4, CDK16, HRAS, COL4A2, CDK4, RHOC, CCN1, ABCC2, FOXQ1, KDM5B, MAPK3, BMPR1A, GRSF1, WNT7A, TP63, FUT4, RARB, PDGFRB, KDM3A, CTCF, ARF4, VPS4B, HIPK1, TRAF4, G6PC1, CUL5, CDK1, TGM2, PDGFB, CD226, S100A9, PAM, RAB5A, TCF3, TNFSF12, HSPA8, HNRNPD, SOCS3, CYP2C19, P4HB, SMAD7, ACVR1, PLAG1, COL5A3, PDCD10, SNCA, DOCK1, ITGA5, EXOSC2, PER1, ADCY9, MAPK9, IL6, RAD51, EYA1, PXDN, RASSF5, CDH5, REL, VCAN, RICTOR, SETDB1, PTPN2, JUNB, MYL9, VMP1, PATZ1, MAPK8, TGFB2, SLC2A1, BTG2, TERF1, KDR, SPRED1, TACSTD2, MTA1, CASR, ITGB1, MAP4K3, APC, SLIT3, MYC, AGPAT2, MAP3K5, PTPRO, SLC31A1, JUN, GATA3, TRADD, KLF11, CYC1, ZNF254, TCF7, PDGFA, LRP6, TSPAN1, ULK1, PPARGC1A, VHL, PRKAR1A, MN1, SRC, YAP1, PAX8, WNT1, ICAM1, SPRY2, MCL1, ABCA1, HSF2, BTG1, RAP2A, MUC1, CAV1, MORC3, HMGB1, ERBB4, BSG, PAK2, UBR5, TGFBR1, S100B, KLF6, LRRFIP1, PDCD4, THRB, NOTCH1, NTRK3, ATG16L1, SH3GL2, HOXA7, HDAC4, HAS2, IL11, CDK3, TFAP2A, QKI, IGF1R, USP14, KRCC1, SMO, ACLY, CCL7, IRF2, SAMHD1, DMAC2L, FBXW7, CREB1, SMN1, LAMTOR5, BMPR1B, BAX, DRD1, BMP2, PTK2, IRAK1, CYP2C8, CRIM1, LAMP1, CISH, PAK4, FGFR3, RBBP4, BCL2, OXTR, RDH10, AGO4, PTP4A3, PICALM, E2F3, RHOA, SNAI2, GPD1, NABP1, NDRG2, FOXF2, NAV3, REST, CAMK2D, SSRP1, ABL1, CRKL, AKT2, PTK2B, PPIB, JAK2, NKX3-1, PRKD1, DOCK4, CUL2, RASSF2, EED, PDGFRA, TNFRSF11A, GDF5, CPEB4, ATAD2, WNT3A, CYLD, MMP14, MAPK7, FZD5, PROP1, BMAL1, STK4, IL18, NDST1, DYRK2, IKBKE, CD68, CTNND1, POSTN, SYK, NR1H4, ETS1, ABCB11, FOXC1, SP1, TAP1, POLE3, ZFPM2, ENG, WNK1, MYB, RUNX1, ROCK1, PIK3C2B, MEF2C, KCNH2, KLK6, MECOM, PRKCZ, HOXA10, DAPK2, EIF4G1, SNAP25, RAB10, SPHK1, CCN5, COMMD1, EDN1, HLA-G, CSNK1A1, ADCY6, BUB1, CTNNB1, APOA5, CXCL5, STAT1, NR4A3, LIN28A, BASP1, SLC26A3, ITGB3, CDK6, JAG1, FZD6, MYCBP, NASP, PTPN1, BMP7, ZEB2, TGFBR2, STC2, TNFSF11, PDGFC, RAB11FIP2, RORC, PLXNB1, POU4F2, PHC2, THBS1, HIF1A, TIMP2, KLF15, ALK, IGF2BP3, BID, KCNN4, SRR, ASF1B, CDH2, NCOA3, RAB12, TNF, RBFOX2, TFEB, HNRNPU, DTL, RHO, ITCH, PRMT5, JMY, RRAS2, WT1, EPHA5, GATA6, CBLB, KREMEN2, RAB13, CD274, EIF4E, RAB14, VEZT, SOD2, NOTCH3, EZH2, CIAPIN1, NAIP, STMN1, ARHGEF2, TWIST1, NODAL, MYH2, PHLPP1, SMAD3, HNRNPA1, TBK1, ADAR, TNIP2, HDAC6, FGF2, STAT5A, DAPK1, BMP6, MTA2, PCBP2, CCNA2, ZNF561, CREBZF, MALT1, ACKR3, PTCH1, CLOCK, PIK3R1, CCR1, FOXO4, DHX40, NCAM1, PPARA, KIT, GIT1, SPIN1, ALPK2, XRCC5, TP53, IFITM5, SGPL1, NBN, APAF1, SLC16A1, RIN2, MCC, ARID2, SMAD4, RAB15, PTEN, PALD1, NOD2, CLTC, FBN1, UGT2B17, NOX4, NR2E1, DMD, NMI, LRP1, PIK3CB, RERE, GNAI2, ZNF493, ATF3, XIAP, GLUL, AKT1, STAT5B, MPL, CCDC88A, PKN2, TGFB3, IGF2, IRF4, STAT3, CACNB3, COPS5, CKB, KLB, FADD, CCNG2, FGA, SIRT7, IL1B, PSAP, RB1, NF1, TAF9B, CCNT2, EGFR, PLAUR, LDHA, PDLIM7, STK40, XRCC2, TRIM71, CACNA1C, PRKCE, HDAC9, ADAMTS9, TBC1D8B, PTGS2, VAC14, NCOR1, CRTC1, TP73, PPARG, UQCRFS1

Column: mmc5.xlsx-TotalGO-Unnamed_138
Caption: Multimedia component 5
Genes (420): IL11, HDAC1, SLC7A6, TGFBI, NUMB, DAXX, DNM1L, MAF, REST, FOXG1, PTPN1, PPARGC1A, PPARG, FASN, UQCRFS1, CREB1, NOTCH2, COMMD1, PAPPA, SMAD1, MEF2C, MAP3K5, MAPK9, FGG, HDAC6, BMPR1A, CRIM1, MTPN, APP, CAV1, DAPK1, BTK, SMARCC1, MATR3, EIF4A1, RB1, TAF9B, TGFBR1, HNRNPD, SMAD3, MYLK, SIRT2, JUND, COX18, NR0B1, FXN, CLU, FBXW7, TERT, BECN1, PDGFRA, VEGFC, RNASEL, STAT5B, AKT2, RAB5A, BCL11A, IL18, CXCR4, PSIP1, SDC4, FMR1, CBL, NR5A2, HMGB2, HIF1A, POSTN, LATS2, ZEB2, EIF2S1, TBXT, MXI1, CXCL2, VEGFA, TNFSF13B, KRAS, TICAM2, FADD, CCN2, ILF2, SOCS3, KDR, ROBO1, TRAF7, AURKB, CCR1, COXFA4, ASF1B, TGFB3, IL12A, FZD7, E2F3, JAK2, SFPQ, SELE, FBN2, PTCH1, ARHGAP12, CHUK, HDAC4, BCL2, MITF, SPP1, ERBIN, LAMTOR5, HTR2C, TTK, HOXA1, MAP3K1, DLL1, ERBB3, PTP4A3, PIM1, GSTP1, BAX, CALCR, CCL20, BAP1, NOB1, RAB27A, HMGCR, ADAM10, YES1, JAK1, KCNH1, ANK3, REL, WEE1, CPEB2, CASP3, UCP2, TLR3, RAB23, CXCR2, TWIST1, UHRF1, NF1, EGLN1, DNMT1, CDK19, TYMS, MTOR, ARID4B, PTPN14, SMARCA4, CDX2, MYCN, FOXO4, EDN1, GLUL, SHC1, TNFAIP3, PAX8, ABL1, ENG, CCL5, NDST1, CCNT2, SCARB1, GATA6, CUL5, EPHA5, GDNF, MBNL2, BCL2L11, FOXO1, CTHRC1, YWHAG, LDLR, PDIA3, EPAS1, FGFR3, PLK1, CEP83, FGFR1, CSNK1A1, BMP7, NR4A3, TCF4, LIMK1, CDC42, PDCD10, DAB2, CDK6, PIK3R3, FOXP3, SPAG9, HSPA8, TXNIP, HOXB8, DKK1, TF, DOCK3, TTF1, CYP2C19, G6PC1, LEF1, HNRNPU, RASA1, CAMK2D, HPSE, KCNN4, CBX4, ZIC3, CD93, EGR2, COL5A1, NPAT, BCL2L1, SAP30L, PRDM1, BRMS1, TP53BP2, CDK4, JUN, CEBPB, S100A8, ACVR1, BBC3, PTK2B, TCF7, SLC11A2, NCAPG, IL6R, FOXC1, AKT3, WNT3A, KDM6B, APAF1, APC, ALOX5, SOD2, CTNNB1, HIPK3, SIX2, NCOA3, NMI, PRKD1, NOTCH3, NLRC5, BMPR1B, SSRP1, ERBB4, HOXA10, BCL2L2, MSH3, UBR5, DDAH1, BMP2, ITCH, TERF1, SETD2, RAB14, INHBB, ANXA2, PROS1, MAFB, ABCA1, FGB, VSNL1, SRGAP1, SECISBP2, PSAP, FGF8, CLOCK, TP63, MAP2K1, RARB, ICAM1, STAT3, MAPK3, SUZ12, STAT1, ZBTB4, DDR1, RAN, MYCBP, FBXO8, COL4A1, PCK1, LOXL2, CDKN1C, INPP5J, ACSL4, IGF1R, KIF1B, GDF5, TLR7, PDGFRB, S100B, CCNA1, SEMA4D, TSHZ3, NASP, MDM2, RHEB, ERCC8, PTTG1, CNR1, TLR4, KLF11, SKI, MRE11, HDAC2, DUSP10, RAB12, SIVA1, MDM4, CIT, ATF4, ITPR1, HK2, POU5F1, GSK3B, TGM2, ZFP36, MEN1, LPL, PRPS1, HDAC8, PTPN2, BTG1, RAB11FIP1, CAPRIN1, SCO2, SMN1, BMP6, IL1B, N4BP1, CEMIP, SGPL1, PICALM, TAB3, GATA3, SMAD2, TFAP2A, EED, PTPN11, MEF2A, NR2E1, HNF4G, LIN7C, CDKN2B, SMAD4, RORA, NODAL, GNAI1, NFATC3, SOX6, ATG9A, CPT1A, CDH2, SRSF1, ZBTB11, INPP5F, IRF1, GJA1, ILK, MYB, ARID3A, GPD1L, SH3GL2, MMP9, RHO, SSX2IP, PRKCB, EP300, CACNA1C, ACVR1C, CD40, GLI3, MORC3, RDX, PIK3CB, VCAN, ATG7, RHOC, SFRP2, SRC, TP53, KLB, PTK2, RBFOX2, E2F1, CD8A, RHOA, PCBP2, PTEN, TGFBR2, AGO1, ATG5, TRAF6, TPM1, ID1, DACT3, MET, RELA, TCF3, CDK2, PER1, NPEPL1, TRIM71, EZH2, WT1, MECP2, ANGPTL4, WNT4, DMTF1, WNT1, MECOM, IQGAP1, PDGFB, GRB2, RET, OLR1, HMGB1, ETS1, NAV3, UBE2A, BDNF

Column: mmc5.xlsx-TotalGO-Unnamed_139
Caption: Multimedia component 5
Genes (420): MTHFR, BCL2L1, EGF, STAT1, PSME3, SLC31A1, RASA1, SERPINB5, PIKFYVE, GATA6, ERBB2, MMP24, FKBP1B, ROBO1, MBD2, SMAD4, FZD7, ABL1, WT1, SLC6A4, SYT1, PTK2, GFRA3, PIM1, EGR2, ALOX5, NRF1, NEDD4L, EIF2S1, TOPORS, XPA, CPEB1, SPP1, LAMP1, PTEN, DLL1, PRKAA1, PDGFB, KSR1, ATG2B, PAK1, KRAS, NASP, RHO, DRD1, NRAS, SEMA4D, NOTCH2, PIK3CA, SREBF1, RORC, ATG4B, SULT1A1, CCNT1, STK11, LPL, NCAM1, CTBP1, HOXB8, FGFR2, PROS1, CPEB4, PIAS1, PAK2, NOTCH3, BMPR2, CCNE1, SMARCC1, TBC1D14, CD274, RAN, BMF, RET, CDX2, CYP7B1, ZBTB4, HOXD8, KIDINS220, JAK1, HMGB1, TRIM24, EYA1, JAK3, ARID4B, SERPINB9, TNIP2, MAP3K14, MAPK9, DMAC2L, RASGRP1, TIMP3, S100B, GPC3, KLF4, NCOR1, RBL2, ANXA1, MAP4K3, PADI2, SRCIN1, PRKCZ, AR, IL17A, LDOC1, ATG4D, CRKL, ESR1, PRKG1, ATF3, GNAI2, JCHAIN, SDCBP, TWF1, RAX, RAB5A, VDAC1, POMC, SOCS4, CSF1R, FGA, SOX9, HIF1A, MTDH, NOD2, BMP6, ZAP70, S100A8, NR4A3, BNIP3, VEGFC, ZEB2, ERBIN, EIF2S3, WNT4, BAX, PTPN1, HOXA10, S1PR1, PTPN11, ARFIP1, RAB1A, G3BP2, NTRK3, GABARAPL1, WNT1, EPHA2, HOXB5, PRKCD, CSF1, ENG, MAPK3, TGFB2, FOSL1, PPM1A, CAMK2G, MAP3K5, ACSL4, TCF3, PPARA, MXI1, BID, NEDD9, IMPDH2, TOMM20, CDKN1A, EHD2, TGFA, CCND3, MAP2K7, CLOCK, SOCS2, BMP2, CD8A, MECP2, POU2F1, WNT3A, BTG1, RARB, MEF2C, ATG4A, SNAI1, RBBP8, EDN1, ALPK2, SERPINI1, YES1, LAMC1, IL6R, ANKH, RYR3, ANLN, GRSF1, PCGF2, DNM1L, TLR3, SAP30L, IL10, HDAC6, EGFR, CEBPB, CBX4, TAB2, CEMIP2, TMEM92, SMAD1, MYCBP, ITGA5, FGG, PRKD1, VEZT, NOS3, CDK1, POLD1, IRAK1, NFIB, PURA, ZFP36, ASF1B, ABCC2, TPM1, MCM3, TLR2, CDK6, UBE2N, TNFRSF12A, PDGFRB, ANAPC1, COL1A2, ATP5F1B, CAV1, PIK3CG, CCNL1, YWHAZ, AKT1, SRF, SRC, USP14, ABCB1, DUSP10, DDR1, SMAD7, CCR6, MTTP, NKX3-1, MYBL1, LCOR, RAB23, MYCN, EIF4A1, GLI3, MXD1, RAF1, ID1, TNF, S100A9, CAMK2D, CDH2, ARID3A, TLR4, TIA1, YY1, ALK, BMPR1B, MTA1, TRAF6, GATA3, MCL1, WNT7A, CDK4, PKIA, STAT3, ARHGAP12, GNA13, THRB, RDX, CCL5, PTTG1, DLC1, PRPS1, HMGB2, TERT, IL6, GREM1, CDKN2A, RPTOR, BAP1, ARID1A, RB1, CCNA1, COTL1, CTNNB1, RRAS2, GPNMB, PTK2B, BCL2L11, HOXC13, PIK3C2B, SLC34A2, FOXA1, ARIH2, DAB2, MAGEA2, EIF4G1, PIK3R1, SOX2, TGFBR1, PRDX1, IKBKB, MYO10, GCM1, TNFSF10, DGUOK, PDE4B, VAV3, EIF4E, SPRY4, APC, TP53, NPC1, ULK1, ATR, GRB2, SLC26A3, GNAI1, AURKB, PSAP, CDKN1C, EZH2, ERCC8, EEF2K, PIAS3, TBXA2R, MALT1, PTGS2, DIO1, CLU, HMGCR, PTCH1, KIF1B, KPNA4, EP300, BTG2, MN1, ANG, ITGB3, H2AX, IQGAP1, SRSF11, GSTP1, MAP4K4, NTRK2, BNIP3L, IRS2, ARL6IP5, YWHAG, TRADD, PDGFA, PRKAR1A, ATM, MDM2, RPS6KA4, MTOR, SMAD3, NR1H4, JUNB, RUNX1, VMP1, ING4, JAZF1, PTPN2, EED, ELN, PPM1D, TP63, ITGA6, TNFSF12, LEFTY1, IL1B, BIRC5, SPHK1, ILK, BCL2, NOTCH1, AGO4, ZIC3, TXNIP, MITF, FOXC1, HNRNPU, IL13RA1, POU4F2, ICAM1, PPARG, ESR2, WNK1, FOXG1, DNMT3A, DHFR, MEF2A, AXIN2, PPARGC1A, APP, HNRNPD, ACVR1C, STIM1, NPAT, REL, TCF7, KIT, AGPAT2, FGFR3, HNRNPA3, MCM2, ERCC2, FBN1, ANXA2, EPAS1, KAT2B, HOMEZ, ANK3
